Source: Rummagene, which extracts columns of genes from supplementary tables. Genes are given as human symbols even where the study used another organism, and not in the table's order.

Genes (36): ABL1 ASXL1 ATM ATRX BCOR BCORL1 BRAF BRCC3 BTK CALR CBL CBLB CD79B CDKN2A CEBPA CREBBP CRLF2 CSF1R CSF3R CSNK1A1 CTCF CTNNB1 CUX1 CXCR4 DDX41 DKC1 DNMT3A DNMT3B EED EGFR EP300 ETNK1 ETV6 EZH2 FANCL FBXW7
Column: 41375_2024_2347_MOESM2_ESM.xlsx-Supp_Table_1-Supplementary_Table_1_Genes_tested_in_the_Rapid_Heme_Panel_assay

Genes (36): FLT3 FMC1-LUC7L2 GATA1 GATA2 GNAS GNB1 IDH1 IDH2 IKZF1 IKZF2 IKZF3 IL7R JAK1 JAK2 JAK3 KIT KMT2A KRAS MAP2K1 MEF2B MPL MYC MYD88 NF1 NFE2 NOTCH1 NOTCH2 NOTCH3 NPM1 NRAS NSD2 NT5C2 PAX5 PDGFRA PDS5B PHF6
Column: 41375_2024_2347_MOESM2_ESM.xlsx-Supp_Table_1-Unnamed_1

Genes (35): PIGA PIK3CA PIM1 PLCG2 PPM1D PRPF40B PRPF8 PTEN PTPN11 RAD21 RET RIT1 RUNX1 SBDS SETBP1 SETD2 SF1 SF3A1 SF3B1 SH2B3 SMC1A SMC3 SRSF2 STAG2 STAT3 STAT5B TERT TET2 TLR2 TP53 U2AF1 U2AF2 WT1 XPO1 ZRSR2
Column: 41375_2024_2347_MOESM2_ESM.xlsx-Supp_Table_1-Unnamed_2

Genes (46): ASXL1 ATM BCOR BCORL1 BRAF CBL CEBPA DDX41 DNMT3A ETNK1 ETV6 EZH2 FLT3 GATA1 GATA2 GNB1 IDH1 IDH2 JAK2 KIT KRAS MPL MYC NF1 NOTCH1 NOTCH2 NPM1 NRAS PHF6 PPM1D RAD21 RUNX1 SETBP1 SF3A1 SF3B1 SMC1A SMC3 SRSF2 STAG2 STAT3 TET2 TP53 U2AF1 U2AF2 WT1 ZRSR2
Column: 41375_2024_2347_MOESM5_ESM.xlsx-Supp_Table_4-Supplementary_Table_4_Co-mutation_Odds_ratio

Paper: PMC11347381
